Gene lists read by software from the paper's tables and supplementary files (Rummagene). Names were converted to human gene symbols, whatever the organism studied; row order is not kept.

Genes (42): AKT3, BRAF, CD28, CISH, EGFR, FGFR2, FGFR3, GRB2, GSK3B, HRAS, IL23R, IL6R, IL7R, JAK1, JAK2, JUN, KDR, LCK, MAP2K2, NFATC1, NFATC3, PAK1, PDGFRA, PDGFRB, PDPK1, PIK3CB, PLCG1, PLCG2, PRKCA, PTEN, PTPRC, RAF1, RPS6KB1, RPTOR, SHC1, SHC3, SOS1, SRC, STAT1, STAT3, STAT4, ZAP70
Column: 42003_2021_Article_2888.nxml--Peptide
Caption: a chicken-specific kinome peptide array, which measures changes in phosphorylation activities within several signaling pathways**2**  Phosphorylation status of proteins in the T cell receptor and epidermal growth factor signaling pathways in ceca explants treated with reserpineT cell receptor signaling pathwayPLCG2RAF1MEK2MAP3K8 (TPL2)AKT3ZAP70PAK1NFATC3c-FOSCD28LCKPDPK1TAK1IKK-BJUNGRB2NFATC1SOS1h-RASPTPRCNF-kB p105PI3KR1IL6RIL7RIL23RIl12BRSOCSJAK2JAK1STAT1STAT4STAT3Epidermal growth factor receptor signaling pathwayRPS6KB1PLCG1PDGFRAPDGFRBKDREGFRBRAFPIK3CBMET (HGFR)GSK3BFGFR3EIF4ERP1mTORRPTORPTENSRCSHC3SHC1HRASPRKCAFGFR2

Paper: PMC8642538
